Gene lists read by software from the paper's tables and supplementary files (Rummagene). Names were converted to human gene symbols, whatever the organism studied; row order is not kept.

Genes (26): ACOD1, ADAM8, CCL3, CCL4, CLEC4D, CLEC4E, CSF3, CXCL3, CXCL5, FPR1, G0S2, HDC, HMGA2, IL6, INHBA, MMP13, MMP8, NPPB, OSM, PLEK, PPBP, PTGS2, SAMSN1, SELL, SLC15A3, TREM1
Column: mv-v14-1792.nxml--Symbol
Caption: upregulated and 597 down-regulated. Thirty different genes were significantly upregulated more than 100 fold (**Table 3**)  Categories of all genes significantly upregulated more than 100 foldPPBPCCL3CXCL3CCL4CXCL5MMP13ADAM8MMP8IL-6IL-1βOSMFPR1FPR-RS2SELLCLEC4DCLEC4ETREM1CSF3HMGA2G0S2IRG1NPPBMRGPRA2INHBAHDCPTGS2CYP4F18SAMSN1PLEKSLC15A3

Paper: PMC2562425
